Paper: PMC12721125 (part 123 of 164)
Source: Rummagene, which extracts columns of genes from supplementary tables. Genes are given as human symbols even where the study used another organism, and not in the table's order.

Column: peerj-13-20467-s006.xlsx-c5_go_v2023_2_Hs_symbols-Unnamed_583
Genes (292): POP4, NHLRC3, KDM1A, THOC5, FUT6, NKG7, ZC3H12A, P2RX2, MLLT3, RAB39B, FPR3, GOLT1A, PRKD1, MGAT4D, SLC39A2, NLRP9, RHOC, GCNT2, IL3, PHF10, GAB2, HOXB8, GPER1, MT-CO3, HRG, FUT9, VPS18, RAB27A, MCIDAS, TET2, OPN1MW, OPRK1, HIPK2, KIR2DS2, HTRA2, GPRASP3, ITGB4, FIGNL1, P2RX7, MED12, MMUT, PRDM6, HTR3C, TPRA1, PAK2, GNS, MAPT, IL2, PPP1R9A, ZDHHC11, MLH3, TRPM8, MTHFR, GCG, PABPC1, MAS1, NFAT5, HDAC3, INPP5K, TMED10, RACK1, NRP1, RAC1, MT1A, NDUFA10, LEFTY1, RGMA, RNF5, S1PR1, NPR1, RAG2, MX2, PATZ1, RAD9A, PRUNE1, WNK2, PIK3R5, SLC4A10, STRADA, NTRK2, RHEB, LARP1, MGLL, PBX1, HIP1, OOSP2, POTEI, HNF1A, TPBG, WAC, MAPRE1, MCOLN2, REXO2, PDLIM5, GAPDH, TBCEL, USP37, SERPINF2, RNF31, ZFYVE26, MRPL36, PIM1, PRKCE, SHH, ZC3H4, LACC1, STON1, SNX6, ITSN1, HSPA6, VSIR, GOLGA8A, MARCHF5, TLN1, XRCC3, TRIP12, GHRL, PRKCA, RGS7, SPRY2, RAP1B, NKX2-8, RNF32, H1-4, SLC8A3, GDF15, MRPL9, TP53, RIMS2, ZFP57, ST6GALNAC1, GABARAPL1, TIRAP, KANK2, RNF135, PTPA, POU5F1, PIK3R4, SSBP1, PCNA, NDP, PARVG, NLRP3, LGALS9B, IL31RA, UMODL1, STRBP, OR52A1, GRIK5, RSRP1, ECHS1, TTR, EIF2AK1, MLX, MEIG1, PRAMEF6, ITGA3, PPIA, IL6R, WFS1, ZGPAT, IVNS1ABP, NUDT16, KRT74, MED23, KRTAP5-8, ITK, LRRC32, NFKBIA, VAX2, FASLG, SPP1, MYO1A, GRM2, MRPL52, TNFRSF17, PROX1, RFWD3, KIF3B, TRPT1, FBXO43, PRLR, GNAI1, FBXO4, RTN4, GFI1, INSM1, PRKAR1A, UTP18, HOXC11, JUNB, PLCB2, MYL9, NRDE2, TPT1, PRKCD, PFKM, OR51S1, NRXN3, SYNJ1, PGD, LY96, PHB1, ITCH, N4BP1, IL5, KLF3, GID4, TMEM259, SHISA7, FAM110C, ING2, PLA2G2F, LEP, PHF2, TNNI1, NUDT19, MATR3, MTOR, UBB, STAT3, PTK7, GLI3, IL20, TEX9, TBCE, SORL1, SLC8A1, TAOK2, ZBTB16, SLC4A2, SMO, MEN1, TRIM46, PML, PPARA, HLA-DRB4, STX10, MIER3, WASL, NVL, RAB5A, PFN2, SULF2, MCAT, HOATZ, GLYR1, MTCL1, TMEM151A, TAF1, PSMB10, HTR3E, GNLY, GLUD1, PRKCB, FTMT, UCN, YY1, SLC11A1, H4C3, TRIM41, IFT20, PDPK1, TRPV6, TSPY1, PTPN4, RBM44, NLRC3, SIN3A, PTEN, PIK3R1, LY6G6D, KCNJ18, TPTE2, PIWIL4, MPND, TREM2, NKD1, METRNL, SEC16A, SHARPIN, RPH3A, TRPV4, MCC, PI3, UNC13C, RPGR, SYK, MBNL1, TOP2B, GNPTG, SFTPA1

Column: peerj-13-20467-s006.xlsx-c5_go_v2023_2_Hs_symbols-Unnamed_584
Genes (288): EIF2AK2, TRIM43, PLEKHB1, RAB27B, FUT7, SACK1D, NSMF, MCOLN3, UTP20, WDR24, UBE2K, TGIF2, PPP1R9B, GAREM1, TRADD, NLRC4, ZMYND10, UNC13D, TTC36, TSPO2, RACK1, SIRT1, POU6F1, SLC9A1, JAK2, SUPT6H, H4C4, TLR4, FRK, ZNF16, MEF2C, TRMT112, PKDCC, MRPL53, MCCC1, RAF1, NTF3, METTL3, TSPY10, LARP1B, RXRA, NUDT2, SHPRH, PROM1, GPD1L, NLRX1, TOP3A, LACRT, SH2D1A, PFN3, GCGR, IL20, MYO1B, TYMP, HSPB1, INSIG1, SNAI1, PIK3R3, KDM6B, RNASEK, ID2, SIGLEC1, MRPS10, NUDT16, USP38, GNA11, RAB8A, RGCC, ITGA4, NUDT3, INSR, TIA1, VPS54, TMEM88, ST6GALNAC2, TRIB1, TPX2, OPN1MW2, GMFB, WTIP, RARA, MT1B, TCAF1, MCPH1, KIF3C, PDLIM7, MARCHF5, ZC3HAV1, ZDHHC16, MTURN, MYLK3, PTPN6, MLX, MBP, VEGFC, MYBL2, SLC8A2, SNX7, NDUFA12, GRIP1, PIN1, GORASP2, TBL1XR1, GDI1, MRE11, TSLP, SLC9A8, SLC8A1, FUZ, NKX2-1, RPTN, LGALS9C, PLA2G3, JUND, IL6ST, TRPC5, PGAP1, PRKCE, PKP1, NLRP4, SOST, ROMO1, MMP13, RHOG, MT-CYB, LRRK2, PIKFYVE, MOGAT1, ZBTB17, PPIE, MTSS1, GHSR, RND2, POTEJ, PPM1L, ZFX, NIT2, LEP, PTPN7, ST3GAL2, GOLGA8B, ITLN1, ECI1, PAX1, SLC4A11, MTDH, MBL2, RHBDD1, RNF34, PROX2, TEKT2, KRT75, NAIP, SIRT2, RAB3A, MITF, HOXC13, RBM47, POP5, TNNI3, RGMB, PSMB11, PATJ, PDCD10, WDR83OS, IL23A, SPRY3, GOLGA2, HIPK3, PRKDC, NR2E1, TNFRSF1B, P2RX3, LY6H, IFT52, MED24, MGAT5, KCNJ2, TMEM185A, GFUS, GPRC5B, LYN, GH1, OR10J1, FASTK, NSFL1C, SMTN, PHF6, HOOK1, HDAC6, TSEN2, HTT, PXK, OR51T1, SULT2A1, PCGF3, MAPRE2, TREM2, JADE1, TMEM33, GGT5, ZKSCAN3, URI1, RB1CC1, ITPA, HTR3D, NFKBID, MARCHF6, STUB1, KASH5, MIP, HIP1R, LEPR, TET3, KIR3DL1, SETD2, PABPC4, STX12, HLA-DRB5, H1-5, HOXD3, SEC16B, IL3RA, PHOX2B, PSPH, PGK1, XRCC4, GPN1, FBXO42, UMOD, NDRG2, STRADB, IL31, RTN4R, FTO, HNF1B, TMEM132A, P2RY1, PRKCG, NKIRAS2, S1PR2, PRAMEF9, MRPL37, OPRL1, RAD9B, ITSN2, RPGRIP1, GABBR1, SYP, TP73, RHOA, ING3, POMT1, FIGNL2, GRM3, MERTK, PDPN, PRDM7, MLXIP, PAQR3, KRTAP5-9, GABARAPL2, RPS19, WDR4, PTHLH, WNK3, HRK, MCF2, GP2, RTN4, TBXAS1, MEMO1, TAF9, GNAT1, TRPV1, KLF4, NKX3-1, PHETA1, GID8, PRKCA, GNAI2, SLC39A3, IL6, NYNRIN, ZMYND11, FBXO5, STRN, MB

Column: peerj-13-20467-s006.xlsx-c5_go_v2023_2_Hs_symbols-Unnamed_585
Genes (288): PECAM1, SLIRP, RAD50, TNFRSF21, SIRPA, P2RY11, PRKCG, HSPH1, TRPV4, SYAP1, WNK4, PROM2, HNRNPA0, SEC23A, KLF5, ZCCHC17, TSEN34, TNNT2, HEATR3, NTF4, PLEC, HORMAD1, RAF1, NDUFA2, IL4R, NLRP1, IL7, PRRX1, STX16, TMF1, PSMB2, KIF18A, SYF2, LAT, KCNJ3, NRDC, MLXIP, RAB11A, GNAI3, MBD1, USF1, PDCD2, RNF207, LIG4, RHOBTB1, FXR1, MYC, NKX2-2, OPN1MW3, MARCHF8, WDR48, RASAL3, WDR45, HLA-E, OR1D2, GDI2, IFT57, ITGA5, MCTP1, GOSR1, NKD2, LTA, NUDT3, PHF8, PFN4, USO1, PPP2R1A, SLC39A4, JMY, RPS3, ZNF385A, TLE6, WBP2, RAB8B, KAT2A, GNAI2, PLD6, MLXIPL, PRKCI, WHAMM, LYVE1, GH2, RBM48, PRCP, FUT8, GIPC1, RADX, JUP, H4C5, TPM1, RHNO1, RAC3, ING4, XRN1, SIRT2, NLRP6, PRLH, NFKBIZ, UBE3A, MCCC2, ZBTB43, MET, MFAP4, KRTAP6-1, MARK2, SYT1, PPARA, NLGN1, MUL1, OBI1, PICK1, IVD, NDST1, SLC8A3, FBXO6, MED25, GLDN, OR52A5, FURIN, SH2D1B, SACK1H, HPN, PIAS1, PARD3, UTS2, TBL1X, PIERCE1, RIC1, PIK3R4, MRPL44, VTN, JAGN1, EIF2AK3, PRKCD, RNF157, SFRP1, PHF2, ZNF622, RAB28, TMEM222, POMT2, LARP4B, PPEF1, TTC39C, P2RX4, RPL13A, MYO7A, TRPM2, NSL1, H1-6, GMFG, OR51E2, SRC, RDH14, HJV, MBP, MRPS11, GGT6, LYN, SLAMF1, MAPT, MRPL54, SOX9, RYR1, TNF, STXBP4, TRPV2, IL21, S1PR3, PRKCB, GOT1, PCGF5, THAP1, RTN4RL1, OR51V1, KRT76, MMP14, SNX9, MDK, RIPK1, TBX2, KLK3, PLA2G4A, ZEB1, PABPN1L, GPAM, GRM5, NUDT7, SNAI2, PCBP2, TMEM278, TRIM43B, TMEM63A, ZNF598, PTEN, ID3, RPGRIP1L, RHOD, PLAA, SLC8A2, MEGF8, NANOS1, TSPY2, TRAF1, TBXAS1, TSPOAP1, LGR4, SLC4A2, POP7, PRKD1, JUN, IL6R, TCF7L2, GARNL3, FASTKD2, ST6GALNAC3, MCRS1, RNF4, MYO1C, TSPAN6, FUNDC2, GCK, NUMA1, SYNGAP1, SMTNL1, UTP23, PRDM12, NMB, NLRC3, PRKCZ, PJA2, GPER1, HS1BP3, IQGAP3, TREM2, NTF3, ZMPSTE24, PIN1, PAX2, GPS2, MBTD1, ZIC2, TIAL1, GRIP2, SPTBN4, FKBP4, IL32, MTLN, MT-ND4, GPSM3, TCAF2, MLIP, GNAT2, PRDM8, HTR3E, TOP3B, SIAH1, SLC9C1, PTPRC, PPT1, MYD88, MOGAT2, LFNG, USP39, TYMS, FBXO44, HOXC4, INTU, RXRB, GID8, IL23R, RALB, XRCC5, PHETA2, TRIM36, PROC, TTC7A, PTK2B, ECI2, MGAT5B, ST6GAL1, HVCN1, TLR6, GABRE, ITPK1, MRPL38, KIF4A, HNF4A

Column: peerj-13-20467-s006.xlsx-c5_go_v2023_2_Hs_symbols-Unnamed_586
Genes (285): SULF1, WDPCP, MKS1, GPATCH3, HTT, SIAH2, MYLK3, TTC7B, PLLP, TNFSF13, MYOM2, SLC25A31, MTM1, HLA-A, GLI2, TRAF3IP2, LYPD1, KCNJ4, MYO1D, LHX1, PF4, GHR, RAB35, RAB29, IL5RA, SLK, PARK7, PIEZO1, MT1E, FBXO7, NDUFA3, OSBPL7, MRPS12, RNF111, TRIM44, PTN, UBQLN1, NTF4, UVRAG, NUP62, PLEKHA1, RYR1, ZKSCAN3, NMBR, GPNMB, RBM4B, FXR2, PRR7, NKX2-5, MTCL2, IL22RA2, HEATR5B, NTRK1, SAFB2, HOXC5, PHLDA1, GRN, MDC1, SYT11, MBD2, TTYH1, JPH2, PHF8, MBLAC2, RIPK2, MLX, JKAMP, SPART, THAP11, GDNF, GPT2, GRB10, MMP16, PPARD, FUT9, ZNF418, MOGAT3, MARK4, PRKD1, TNFRSF19, NRP1, FATE1, SIX1, PSMB3, MCAM, SOCS1, P2RY12, TESC, ST6GALNAC4, PSMA1, KLF6, NINJ1, TRIOBP, PCSK4, NLRC3, RAMP3, SRCIN1, MYDGF, TSPY1, KAT2A, IL27, ZCCHC7, SLC8A3, MEIS1, RHOT1, INO80, MMAA, ITSN1, LATS1, MECP2, HORMAD2, NANOS2, GAS6, NSMCE2, RAF1, PIK3R1, FAM89B, PIK3R6, IGF1R, WNT10B, ARK2C, MCRS1, KLK5, NUDT8, MUSK, RYR2, GOT2, SLCO4C1, PRKCD, USO1, SLC39A5, TLR9, MT-ND5, MICAL1, P2RX5, PRLR, KLF1, TSNAX, S100A10, SIRPB1, MCEE, PRAME, STX18, LILRA2, GAL, GNGT1, OR2H2, PRDM14, HSF1, RYK, IL6ST, SEC23B, UTP25, PINK1, KALRN, RASGRP1, PRDX4, GLG1, MRPL39, PLA2G4F, PCDH1, XRCC6, SYNJ1, GOSR2, KIF4B, FUT4, RAP1A, UTS2B, GCLC, MLXIPL, RNF6, GADD45A, PPT2, UAP1, MARCHF5, IL9, MCTP2, PIERCE2, TBX20, TSC1, IL33, GIP, NHEJ1, TRAF2, RRH, FXN, WNK1, HNF4G, MSH2, YBX1, WWP2, TAB1, RAC1, TTC8, H1-7, SLC4A3, HTRA2, SHB, KRTAP6-2, EDN1, TSG101, SRC, PDCD5, USP4, PPEF2, KAT2B, PAX3, RPS6KA3, GGT7, PRRX2, RETN, H4C6, TRPV3, TRIM32, WFS1, GOLPH3, SLC9A5, PPARGC1A, IPO11, RPL30, PRKCE, PRKD2, RASSF2, TNK2, LTB, TMEM67, MGARP, KANK1, NLRC4, SMYD1, ITGA6, SFRP2, PLAC8, NLRP10, STARD3, RHOBTB2, PKD2, PTER, ZBTB49, ZSWIM8, PRDM9, MED26, PI4K2A, EIF2AK4, GMNC, PADI6, RHOA, PPP3CA, IRAK1, NDUFS3, NUDT4, RBBP5, GNAL, OGG1, OPN1SW, KRT77, TOR1A, NLRP5, SYK, GRIPAP1, ID4, TP53, TSPY3, ZHX2, MAD2L2, PRKN, TNF, HNRNPD, FBXO45, RAB21, TRPV5, HLA-F, NLRX1, TECR, TMEM266, OR52B2, ZNF675, TBL1XR1, OR52A1, IBTK, POTEE, TTBK1, MRPL55, FLAD1, PGM5

Column: peerj-13-20467-s006.xlsx-c5_go_v2023_2_Hs_symbols-Unnamed_587
Genes (281): MORC2, MTMR2, FUT7, TNKS, SYT2, ZZEF1, FBH1, OR52B4, PSAP, TP63, HLA-B, TSPY10, H1-8, PPIA, TSPY4, CNOT12, RNF6, POTEF, KIF5A, LHX2, HNRNPAB, MBOAT1, GCLM, WIPI1, RAB5A, PHACTR1, YEATS4, RBKS, RINT1, TSPAN2, PCDH12, INO80B, SHLD1, PKHD1, GPRC5A, ZNF143, LUM, LILRA5, RYR2, SLITRK1, RAB2A, SLC4A4, UTP3, TECRL, HSH2D, ITGA9, IER2, TSG101, PRKAA1, TAF10, PPARG, RYR3, KRT78, MEF2C, SALL1, KCNJ5, RBBP6, WDR19, MICA, STX5, IFNG, TRIM45, MRPL4, RIPK3, KLK7, MRPL57, MED27, NME2, KANK2, SAXO6, PGF, H4C7, RRP7A, PRAMEF6, GPX1, RALB, ITSN2, UTS2R, TBX21, MYNN, MBD3, NUDT4B, OR7C1, OSR1, SIRT1, TTYH2, SNAP25, SEC23IP, HOXC6, PI4K2B, MAVS, SLC39A6, GALR1, PLAG1, IL2RA, MMP12, FXYD5, IPO13, SMYD3, MMP2, OGFOD1, RPL39, GRTP1, FBXO48, COXFA4, MELTF, PHGDH, NANOS3, LDLR, PRDX6, RACGAP1, GMNN, PINX1, GOLT1B, PTPN2, PAIP1, NTN1, GRK2, HSP90AB1, PRIMPOL, TNFRSF11A, FAP, IGF2BP1, MSH3, NDUFS4, NKAP, TNFSF13B, EIF2B2, IL34, MDFI, IRAK4, MIDN, MMACHC, ARK2C, PRKG1, UAP1L1, NINJ2, TRIP6, PIK3R6, MYO1E, RAC3, MAN1A1, TPR, PRKCQ, NUPR1, GPC1, NLRP1, TREX1, PDCD6, MARK2, TTLL1, MT1F, MADCAM1, MID1, PLP1, FXYD2, MT3, P2RX7, MYOZ1, EDN2, FLT1, SLC1A1, MTCL3, HLA-G, PAX4, P2RY13, HYLS1, NKX3-1, GPC3, MYH9, PSMA6, S100A1, FBXW11, MRPS14, GATA3, ST6GALNAC5, UBQLN2, KAT5, TXK, TMEM131L, SRF, TRAF7, UXT, PRICKLE1, PRMT1, TBX5, NTRK2, IFNL1, SMAD7, SIRPG, PRNP, SAFB, TYMS, SRCIN1, PRKCE, ZIC1, GOLGA8G, MYC, TGFB1, SPC24, PIKFYVE, GLI3, JTB, STARD3NL, GPAA1, MEOX2, SULF2, RASSF5, HERC2, USP26, TAB1, PARP14, GNAO1, NSMF, MDM2, USP40, PPT1, KLF7, SGCD, IL6R, GREM1, TNN, SLIRP, NUDC, RASA4, TRPV6, TSPYL2, TNFSF11, OPN3, GIPC1, FXN, SYT11, PIK3R2, OOEP, HOXA10, ZCCHC8, XKR4, YBX2, SOCS5, MLXIPL, NLRP12, NMI, SLC25A4, PIDD1, GNRH1, PTK2, RHOT2, PLA2G5, GADD45B, RNPS1, THRA, WNT11, PCYT1B, RHOC, PLK1, IL23A, GHRHR, RBM5, RFFL, PKP1, MDH1, XCL1, RAP1B, RSAD2, PSMB4, LHX9, GGTA1, HNRNPF, TRPV4, KAT2B, PRDM12, KLF11, GFRA1, KRTAP6-3, ZBTB7A, PRKN, PTF1A, NME1, ILK, TSR3, LATS2

Column: peerj-13-20467-s006.xlsx-c5_go_v2023_2_Hs_symbols-Unnamed_588
Genes (279): SPC25, IMPACT, MED28, KATNB1, NKAP, OGFOD2, PI4KB, PRKCA, MT1G, RPS19, MRPL40, TNFSF18, PTP4A1, XKR5, ZBTB8A, IFRD1, SLC1A2, TRA2B, SVEP1, OTUD5, IL6ST, TNNI3, GHRL, P3H1, HOXA11, PPP1R12A, P2RY2, GSK3A, YES1, MEFV, GIPR, KLF15, PGK1, KRT79, PTPN6, TAF8, SORL1, TNIK, YBX3, PROM1, KLRB1, PSMB4, INO80C, SRGAP2C, KCNJ6, PCDH9, SLC25A46, GRID2, RASIP1, FBXO6, H4C8, SAFB2, SLC39A7, FZD9, PRKCI, VEGFA, KBTBD6, PIH1D1, NUDT5, ORC1, RALBP1, PRKCZ, PLCB1, HFE, TSPY2, MNX1, NMI, SMCR8, HERPUD1, ITGAV, NOTCH1, MTMR3, MRPL58, TGFB1I1, TSPOAP1, PINK1, THNSL2, RTN4, ST6GALNAC6, PRAMEF9, HSP90AA1, HLA-DRB1, PDE3A, NLRP10, NDUFA5, TOGARAM1, MID1IP1, RAD17, WHRN, GPCPD1, SHLD2, OCLN, RIOK2, PKP2, TRIM47, MYD88, MED1, MRPS15, UTP4, RBBP8, TRPV4, PROM2, MMP12, PLN, GPER1, SGPL1, FLT3, PPID, TEC, GORAB, MYO1C, YY1, GALR2, IRS1, TMIGD2, RHOD, FAT1, MFGE8, TRPV5, PAIP2, GPAT3, ZFP36, SOD2, RIPOR2, TTLL3, GGTLC1, MBOAT2, FYN, MYO1F, PRKAA2, RYR3, TSPY8, SAV1, RO60, LAX1, PKN2, PHLDB2, GCNT1, HOXC8, LIG3, NUDT15, GNAQ, MIF, TH, TP63, ORC4, GOLGA4, RAD23B, MPDU1, S1PR1, SMAD1, EDNRB, TTF2, GPX4, ROBO1, SLC4A5, THY1, PSMB5, TTC19, KLF8, SEC24A, NLRP2, LILRB1, LURAP1, IZUMO1R, PRG2, KIF5B, GOLGA8H, GPRC5B, VAMP2, NKX3-2, FXR1, TRIP11, TTL, MYOZ2, STAT1, PIM1, OR52B6, KCTD11, USP8, RMDN3, GFY, RAB2B, GLMN, HSPA1A, IPO4, RHEB, MMP20, S100A1, FBXW5, NTSR1, RBM6, SNAP47, MCAM, RACGAP1, RET, TPX2, RAMP2, OR52A5, IL23R, SRF, PARP9, PITRM1, ZNF274, MARK4, PLA2G6, NKX2-3, TUSC2, MET, HYPK, FBXO10, TNKS2, ZIC3, MME, PRKN, MESP1, MSH6, POTEI, IL2RG, KRTAP7-1, PRPH2, KDM5A, WNT2, MYLK, PAX5, HNRNPH2, OPN4, RBPJ, NEFL, PREX1, GATA4, EIF2S3, PDGFA, PSD, USP42, PRKAA1, NTN1, MDH1B, MNT, IL36A, WNT5A, MAN1A2, GNA11, IFNLR1, PRMT1, STX6, TTYH3, PHYH, UBQLN3, MICB, SLITRK3, WRNIP1, MALT1, IGF1, NTN3, LGMN, MCIDAS, S100A8, TAB2, SLAMF1, NCK1, TNFRSF1A, IGHMBP2, NOD1, JUP, GADD45G, HNRNPD, SIRT7, THRB, PLS1, TRAP1, TYRO3, UCK1, MDM2, TPM1, SYT4, GRK3, RSPH1, LHX5

Column: peerj-13-20467-s006.xlsx-c5_go_v2023_2_Hs_symbols-Unnamed_589
Genes (284): KCNJ8, TOGARAM2, PSD2, MICU1, INAVA, RBX1, MCOLN1, RPS6KA3, MBOAT4, GPAT4, MFAP3, TWIST1, MT1H, GRK4, TLK2, VAMP3, GIT1, MNX1, MMUT, SPTLC1, GAP43, KDF1, GORASP1, MDH2, PSMB6, IL7R, SCEL, GSK3B, NODAL, IL24, GAPVD1, TREM2, PITHD1, SNAPIN, PRKAB1, FXR2, GPBAR1, MEOX2, HGS, TNFSF4, SMCR8, TRAPPC12, PRKD2, SURF4, LILRB4, ZNF513, YWHAE, RBM7, SLC75A1, PROX1, GCNT2, PDE5A, ZBTB1, PRKCB, MYLK, S100A10, RARA, UBQLN4, WLS, TTLL8, TWF2, FBXO7, FZD1, PHYHD1, RAPGEF2, SLC11A1, NOD2, PIK3CB, SRGAP2, VAMP2, TAOK2, NKX2-5, FYN, MYO1G, EFL1, LCP2, MYDGF, GRAMD4, LY9, SS18L1, OVCA2, MDK, SH2D2A, NUDT7, MTMR4, H4C9, TTC7A, H2AB1, PIM2, RAB30, HSPA1B, RFK, S100A9, MRPS16, PICK1, LILRB2, SLC1A3, PBK, PAX6, TYROBP, KRTAP8-1, IL13, SLC4A7, YTHDF1, MAVS, MED29, NUAK2, KLF16, PICALM, OSBP2, GGA1, PAIP2B, SALL1, OR52B2, EIF2S3B, KIAA1755, MTA1, ZNF276, ODAD3, S100A14, PRR4, RAD21, PTP4A2, MED12, TNF, RNF34, MYPN, KIF5C, PIK3C2A, SLC39A8, UCP2, SAMD4A, ZFP36L1, KLF9, GGTLC2, PMCH, SORBS2, PRKCQ, UTP6, TOM1L1, RAET1E, KCNA5, MET, TP53, TTC28, TYRO3, FAT2, TSN, TNR, PRDM4, VEGFB, OR52D1, PPP1R14D, HSP90AB1, LIAS, MNT, FBXW7, HOXA13, RAP1A, SEC24B, HNRNPLL, SHLD3, TPBG, GRB10, SYT5, SMAD4, RMI2, PTPRC, ZFPM1, SMG6, PLCE1, XKR6, IL33, G0S2, PDGFB, PKIA, PARD6A, MRPL9, PLA2R1, XRCC5, FLT4, SLC25A5, KCNIP2, LIN28A, IPO5, MPPE1, PRTN3, POTEJ, MDM4, KLRC1, MMP2, NTN4, TRIM48, INO80D, RAMP3, PRMT5, NES, GHSR, PRKAA2, HLX, NCK2, IGSF9, NKX6-1, ITGAX, IRS2, HNRNPK, WNT3, TAPT1, SKP1, PSPC1, TIMM10, SYK, GBA1, USP43, PRG3, OGFOD3, SCARA5, NTNG1, NLRP11, TAC1, PRRT2, ROCK1, PIRT, UCK2, TUT1, MAP2K6, PRKAA1, RSPH14, KBTBD7, GRM5, SPDL1, TIAM1, PTK2, MYOD1, PNN, FBXO11, MOV10, ST8SIA1, RNASET2, MAN1B1, IFT122, NPC2, TSC1, IGF1, MISP, RORC, HOXC9, NLGN1, OPN5, ROBO2, PLEC, KRT80, RB1, GPD1, P2RY4, IL36B, GNA12, HLA-E, JAG1, RILP, PPM1A, MSN, ORC2, SORL1, MRPL41, MYO18B, THEM4, TENM4, TRPV6, IFT140, GNAS, RHOF, TSPY9, PCDHGA12, TNFRSF1B, RBM24, GPM6A, NDUFA6, THTPA, NLRP2B, NUF2, STAT3, PLA2G3, IFT54

Column: peerj-13-20467-s006.xlsx-c5_go_v2023_2_Hs_symbols-Unnamed_590
Genes (281): OPRD1, PRKCD, GGA2, PRKACA, FBXO7, FEM1B, USP44, MSC, TIMM10, SEC24C, MED30, GIP, PCK1, WNT3A, KCNH5, SVIP, TMEM129, IFT140, EGR1, MSMO1, MZT1, FMO1, UCKL1, ORC3, MTMR8, RMC1, MAN1C1, INO80E, TGFB2, MYO1H, UBXN1, PSMB7, SLC25A6, HIF1A, NUMA1, NOG, TNFSF11, YWHAH, GBF1, PAN2, SLC22A12, GPR108, LMO4, NLRP12, P2RY6, NPPC, KCNB1, GDF10, TTYH1, VPS11, PTP4A3, MBL2, PTPRD, TPGS1, HSPA9, MED21, HNRNPLL, TOP2B, MFSD12, PRKAA2, IL1B, IL36G, ROBO1, SORT1, NDUFA7, PIM1, HOXA9, HMCES, KLF2, IGSF9B, GJA1, SCRIB, TACO1, MERTK, SPEF1, PRIM1, TUT4, GPC3, NALCN, MEAF6, PRKG1, SS18L1, ZFPM2, GSKIP, SYT7, GNAT1, SMG8, SNCA, GNA13, RSPH3, GRN, ME1, RP2, MRPS10, TK1, PICK1, NUDT8, ROCK2, TSSK1B, KIF6, ZBTB7A, ST8SIA2, HNRNPM, FBXO8, EIF4A1, KCTD7, XKR7, TAOK3, TIMM13, MNT, KMT2C, IPO7, MYOG, LILRB4, MFGE8, IGF1R, ODF2, OXTR, UCN, KRTAP9-1, ZNF304, HLA-F, TP53BP1, RBM8A, GREM1, PSTPIP1, SPTLC2, PNPLA1, ISL1, MT3, PAX7, RAPSN, IL9R, ZFP36L2, SHB, MNX1, PKD2, PRSS12, RAP1B, PKIG, IFT172, KCNE2, PLCB1, PSD4, PIK3CA, NKX6-2, THEM5, RAD50, SARM1, NONO, TREX1, TRIAP1, RC3H1, TSPOAP1, ROBO3, GPER1, FZD3, MMP9, TNFAIP3, PLAG1, INCA1, PLK1, SNAP25, SCN2A, TYROBP, RBCK1, STAT5B, GGTLC3, SLC17A7, RHOG, RNF144B, IL34, PIPOX, MTA2, VARS1, GRPEL1, PDGFRA, PDCD6IP, PRKAB2, S100A11, PRKCA, OR5AR1, PRKCZ, RAET1G, YBX1, SLC4A8, MT1HL1, GAD1, MKKS, INCENP, PPP1R15A, OSGIN2, VEGFC, NLRP3, KRT81, ITGB1, WNK1, MAP3K7, SLC39A9, MCPH1, GPIHBP1, TRIM49, PTPRJ, UCP3, MRPL42, GNE, HSP90B1, PDGFC, GAS1, PPP1R13L, MSX1, GRP, GPC1, SIRT1, NUGGC, G3BP1, GOLGA8J, UBE2K, PTBP3, MYO1E, MBOAT7, PLEC, HAT1, RPS6KB1, TBX2, TSPY3, PARD6B, STAP1, OR52B4, HOXD1, SAMD4B, RNASEH2B, LY96, TWIST2, GAS2L1, NCKAP1L, RARB, NTNG2, NLGN2, PKDCC, SMAD5, TSC2, LIMD1, TBC1D32, TUT1, KDM1A, LIN28B, PSEN1, TRAF6, IL3, LDB1, MDM2, PMFBP1, VAMP7, RIOK1, RAB31, TUNAR, JAK2, NEUROD1, PTGER3, FAT3, KIDINS220, KLRC2, MYOC, TUBA1A, TOP1, H2AB2, MIEF1, KCNJ9, RAP1A, SCARA5, YTHDF2, MRPS17, SCN10A, SKP2, OR52E1, NTNG1, PIM3, G6PC1, RBX1, PROK1

Column: peerj-13-20467-s006.xlsx-c5_go_v2023_2_Hs_symbols-Unnamed_591
Genes (277): GPC2, KLF3, RC3H2, PSMB8, RAB32, YTHDF1, G3BP2, JCAD, MRPL43, IFT20, TTYH1, TIMM10B, MACROH2A1, H2AB3, G6PC2, PODN, SLC2A4, PRKX, PLEKHA1, PARD6G, SCUBE1, UBQLN1, PINK1, PNLDC1, OR52E2, KCTD19, TSSK2, RAD51, FBXW7, PLEKHA7, NUDT9, KNDC1, PPP3CA, ODF2L, PAN3, VSTM4, NDUFA8, FEN1, MESP1, PRKCB, MEF2C, YWHAQ, NCOR2, NOP53, PRKACA, NOTCH1, MTMR9, YTHDF3, TUT7, WNT1, P2RX7, ZMYND8, VPS18, MSX2, GOLGA8K, SCGN, TRIB3, S100A12, RSPH4A, MIA3, GNA14, INPP5K, PIK3R1, SYT8, ZHX2, NPY, PADI2, MORC1, NALF1, MMRN2, MORC2, UGDH, CRIPTO, TSPY4, PSTPIP2, PRKD1, NAIP, SLF1, ORC4, SYBU, MICA, KIF7, MDM4, TP53, SMARCA2, NLRP6, LIPA, MME, RHOH, VAMP8, GPC5, GRK1, HLA-G, LIMS1, HAUS1, NUCLEOLIN, MYORG, TBL1XR1, EIF4A2, KCNK1, PTGER3, SAP18, RARG, HMGB1, MECOM, PDILT, TK2, KCNJ11, SNCA, NOS3, IGF2R, RCVRN, RPS6KB1, MSGN1, TPCN2, GPR15, GPLD1, TGFBR1, SCN11A, ZNF354B, EHHADH, OTUD7A, TRIM49B, RNF185, ZCWPW1, HNRNPR, TPPP, GAD2, IFT54, RAET1L, NTNG2, PRIM2, SNCG, MT1M, PLS1, MED31, SASH3, UCHL5, NUP62, RARA, PKP2, PSMA1, PRXL2C, PPP1R15B, MTA3, TRIM28, MLH1, GNAT2, XKR8, IL1RAPL1, TRIM15, THNSL2, ITGB1BP1, RPA1, PLK1, MAP1B, PRDM1, SPOCK1, MCRS1, ST8SIA3, SCN5A, FZD4, MFSD8, TTN, INPP5F, RCHY1, GBP1, KLRC3, FMO2, GGA3, ME2, PTPRS, KCTD10, GIPR, MRPS18A, PTPA, TRAK1, UBASH3B, MBTPS1, MRPS11, NLRP13, SOSTDC1, RBMS1, PDGFD, TACR1, PIMREG, LMOD1, PLA2G10, TUBA1B, SQSTM1, FBLN1, TYMS, TIPE2, GAS6, PIK3CB, RCC2, MTLN, TBK1, MCOLN1, RIOK2, HOXD10, GPR108, ISLR2, KRTAP9-2, GSG1L, KRT82, SLA2, PTGER4, TWF1, INHBA, SHC1, PSEN1, SLC4A9, SSBP1, IFT172, GSN, NBDY, NTRK1, IPO8, MYOCD, SEC24D, ULK1, HSPA1A, PLEK, PSTPIP1, SLC3A2, GDF15, SMPD1, GRP, RNF4, PDCD10, HOXB13, FBXO9, KMT2D, UMPS, GRPEL2, ROBO4, PAX8, NLGN3, LDB2, OPRK1, PIR, PDGFRB, INCENP, PRKAG1, NKX6-3, MAP3K8, RAP2A, GOLPH3, PRKCE, STAU2, IL36RN, GJA10, OR52B6, MYO3A, ROCK1, PRKCD, MTCH1, SLC25A33, HIKESHI, WNT5A, UBE2I, USP45, KDM2B, GHSR, VARS2, STC2, OVCH2, TIMM8A, RNASE2, PIK3C3, NEUROD2, IL31RA, TMEM168, IL36B, KDM4D, HTR2A

Column: peerj-13-20467-s006.xlsx-c5_go_v2023_2_Hs_symbols-Unnamed_592
Genes (280): GABRA5, GAS6, PLS3, HINFP, MCFD2, PAX9, TIMM13, SEC31A, VAPA, GAK, S100A13, SNTA1, MRPS12, NCOA7, MEGF8, LMBR1L, TWIST1, KRT83, UFL1, GDF2, KNG1, S100A14, ULK2, SLC26A3, TSPY8, TM7SF2, PLRG1, NACC2, PFN4, PSMD9, MPZL1, MORC2, TP53BP1, VEGFA, RDH11, PTGER4, SART1, PRKG1, RAB33A, SLC35F6, LMOD2, TRIM49C, SLC40A1, MTHFD1, MCU, PRIMPOL, RASA3, NTRK2, RELB, SNCA, MNS1, KANK1, SCX, NEUROD4, HSPA1B, KDR, PIP4K2A, VPS54, SSNA1, PARK7, ROCK2, HNRNPUL1, OPRL1, RAD51B, MSC, FBXW11, HMGB2, SREBF1, PIK3R4, TRIP13, XKR9, MICB, TSSK3, PDGFRA, FBXO45, EIF6, FMO3, IPO9, OVGP1, UBD, MT1X, IFT27, RSPH6A, TBX1, KCTD13, PIN4, NUS1, KRTAP9-3, SLC9B2, P2RY4, PLA2G2A, YTHDF2, PRM1, GNAT3, GPS1, REC8, HOXD10, USP46, H2AC1, ITGB2, PRKAG2, WNT11, PLEKHG6, SPP1, FCGR2B, GPR15LG, TMEM259, HAUS2, KDM8, PRKCG, KMT2E, GIP, MAP3K5, SOX10, GATA1, UNK, MTMR2, SLAMF1, PLA2G10, RD3, NOTCH1, NLGN1, NOS2, KLF7, MGAM, SCRIB, ROCK1, SCARA3, GOLGA8M, ZFYVE26, RAX, TP53BP2, ORC5, IKBKB, ZAR1, TRAF2, TIMM8B, NLRP14, GADD45GIP1, IL4, TPPP2, NLRP7, TRAK2, WNT5B, IL34, MIB1, RAP2B, HLX, PDCL3, PPP3CB, ZPR1, SOX11, UBE3A, TWF2, PIK3CD, TUBA1C, PLOD1, PTPRZ1, INS, UGGT1, TACR2, NUCLEOLIN, GPR137, RUNX2, SCN1A, HOXD11, RAPGEF1, PTPDC1, RHOJ, FES, POM121, SNRPA1, PSCA, PSMB9, IL37, STING1, ZNF366, LDLR, HTR2C, INHBA, EIF4A3, PRKAR2B, TRIM32, PPP1R16B, RIOK3, RNF5, MSH2, RNASE3, NRAS, IL31RA, KLRC4, MCRS1, WARS1, GIT1, TAC1, NAA15, GNA15, PIK3R2, MECP2, MTOR, ZNF431, OR52D1, SYS1, PTK2, GPR37, TRAF5, PLS1, MED4, PDIA3, PNKD, NOTCH2, NUPR1, MTM1, TUSC3, NDUFA9, PARN, TGFBR2, SLC5A1, MYO3B, GJA3, NCOR1, SNF8, GBP7, PTGES, LIN28A, SCN7A, OGT, NPLOC4, STK11, KCTD10, TIGAR, KCNK10, SHH, RASD2, GSTP1, TEK, RBMS2, TREM2, KIF9, MAD2L2, UFD1, MICA, OTUD7B, MAPK1, GPER1, NALF2, UPP1, PSMB4, WNK1, POU4F2, IST1, GRPR, ME3, SLF2, G6PD, TWNK, GRK2, GRSF1, RPA2, HNRNPU, KDM4A, MMP24, GP1BA, GSN, PRKDC, PAGR1, MRPS18B, MRPL44, ST8SIA4, MTREX, PRDM12, OR52E4, NLGN4X, PRLR, TRIM28, IFT20, NUSAP1, LNPEP, TNFRSF13B, INSR

Column: peerj-13-20467-s006.xlsx-c5_go_v2023_2_Hs_symbols-Unnamed_593
Genes (282): SIRT1, IFT22, TYW1, PLK1, GAA, NOTCH4, GSDMD, TRH, MAF, PRKAG3, MILR1, INSR, MYO5A, RPA2, GCG, RAP2C, GNAZ, UCP2, RSPH9, SCIMP, MORC3, OR52E1, H2AC11, GRK3, MRPS14, LMO1, STK10, KRT84, LMOD3, NAIP, SMAP1, TRIM71, GGTA1, GNAI1, S100A14, ST8SIA2, ZNF516, GK, NDUFA13, FCMR, GJA4, VEGFB, PTAFR, KHDRBS1, MTHFD1L, VWA2, IFT88, MRPS18C, TPD52L1, PINX1, HIP1, NDC80, MED6, MTR, FGF10, SOX15, NEUROD6, NMRK2, SAXO6, TBX15, UCP1, WNT6, FBXO5, PRKN, UNC13A, MGST1, RAB33B, LIN28B, PGAM2, ZSWIM8, PPP1R7, PIP4K2B, GJA1, LEP, TNF, GAL3ST1, NOX4, TIMM9, PARL, UPF3A, HOXD13, NLRP2, PRKCG, OVOL1, TCIM, RASAL3, IL4, TACR3, OBSL1, GOLGA8N, GPLD1, ZNF445, KIFAP3, MCU, KATNBL1, GPR31, TSSK4, GPHRA, ROMO1, WARS2, KLRC4-KLRK1, PIKFYVE, UGGT2, GPX1, SLC41A1, OPRM1, PDLIM1, RNASE6, KLF9, INSRR, TTK, NCS1, KCTD17, RECQL, IL4I1, WNK4, PNN, KCNK12, IRGM, KCTD13, SOD1, GATA6, MVP, MED1, SMAD7, PRKAA1, PRLH, YTHDF3, NLRP9, PPARD, INSIG1, NLGN4Y, KRIT1, SDC1, TNFRSF1A, UPP2, HAUS3, IL6ST, GTF2H2, PTGIS, SOX11, GALP, SNX14, SYT4, NUMB, NPY5R, WNT16, TUBB, SCNN1A, SLAMF6, KRTAP9-4, PDGFRB, PIK3CG, HOXD12, RIPK1, INPP5F, GP1BB, TIMM22, MTMR1, SLC26A6, HMOX1, RBMX, KHDC1, TRAPPC14, TMEM67, PIN1, TRAPPC4, PSMC1, KMT5A, TNFRSF13C, RAPGEF2, PROS1, MRPL45, RASGRF1, TGFA, PTPN1, FBXW4, RDX, RUNX3, ZGRF1, PRDM13, ORC6, OC90, RPS27L, P2RX4, UMOD, SNF8, PLA2G3, PTPMT1, EIF4G1, GATA2, FMO4, GDF3, ELOVL1, OPRD1, PTGS2, PML, SPRY2, VAPB, MSX1, SREBF2, MECP2, TRAF3IP2, USP13, PTK2B, TXNDC15, NAGLU, MPP2, P2RY6, ZAR1L, TRIM49D1, PLA2G1B, MCTP1, TPPP3, IL10RB, MT2A, PURB, PLXNA1, ITGA2, YIPF4, SCN1B, MOS, PPP3CC, OGG1, SART3, TP63, RHBDD3, MYCBP2, PRNP, HNRNPUL2, MICAL2, PDE4D, IAPP, GALNT11, USP47, SNX5, STK24, HOXA1, ITGB3, GPR137B, RPAIN, ST8SIA5, MEIS1, PSMD10, UNC93B1, PRMT1, SLC5A10, GTF2H1, PBX1, MST1R, NELL1, RHOQ, NDUFB1, UTY, RAX2, MAP3K7, OR52E5, MAPK3, NTF3, TRIM39, S100A7, HSPA5, TSPY9, REEP6, PARP16, LNX1, HMGA2, RAD51C, SCT, PAK1, TGFBR3, PLOD2, SEC31B, TANC1, PNPLA8, MIF, KDM5B, GPM6A, RPL24, NPLOC4, SLC4A1, MSGN1

Column: peerj-13-20467-s006.xlsx-c5_go_v2023_2_Hs_symbols-Unnamed_594
Genes (281): SPRY3, INSIG2, LONP1, IL12RB1, RPA4, MECP2, SLC27A1, URI1, SIRT6, HOXA10, WBP2, ZNF609, MED12, PMPCA, HAUS4, LIN37, GJB2, NOCT, KRT85, NQO1, PLK2, IRS1, PRKCD, GNRH1, MDK, PRKCZ, INPP5J, TXNIP, GPHRB, LEPR, PLA2G3, MAFG, GAPDH, KRTAP9-6, PPP1CC, PARS2, NEUROG1, TIMP1, KDR, SOX4, GADD45G, ITGA3, TGFB1, POFUT2, RHOA, KRTCAP2, TIMM29, KCTD2, SLC41A2, PPP3R1, TANC2, TPT1, NF1, SORCS2, PRKAA2, NCF1, HK1, GRAMD4, KHDC1L, PSMC2, FGF2, TAFA2, SOHLH1, NR1D1, TRAT1, UNC80, PTPN1, HOMER1, TAPBP, FEM1B, RPS6KA5, PIP4P1, TMF1, MINAR1, USF1, TTN, MME, GAL3ST2, KLRD1, MYO5B, MRPS15, GP5, OR52E2, TCL1A, PTEN, TSPYL1, MAPK1, MYD88, NR3C1, STK25, SCX, GTF2H2, USP14, HSPA9, UBE2B, VEGFC, PTPRC, PTGS2, NLRX1, PLA2G5, LMO4, THBS3, MTOR, GPRASP1, LBX1, USP48, PRDM14, PLXNA3, MT3, GCNT2, TRA2B, PTGDR, TRAF6, RPS27A, NEFH, MED7, MECR, FBXW7, P3H1, NDFIP1, TNXB, GRK4, RTTN, POM121C, RAB34, SCNN1B, TRPM4, OFD1, SLC5A11, KIFC1, TPR, SNX6, GALR2, SLAMF7, VANGL2, ST8SIA6, TYW1B, PTH, SCAF1, PRMT2, SEC24B, HMGB2, NPM1, GIGYF2, INTS6, ZNF618, NAXE, RBAK, PGM3, IGF1R, RAD9A, PAK2, MEIOC, ID2, IMPG1, PRSS2, GNAI2, FMO5, TXNDC12, GPS2, MRGPRX2, MSH2, GJA5, GOLGA8O, OR10A2, GULP1, KCNK13, RECK, NUMBL, PKP1, HOXD13, SMPD1, GSK3A, POF1B, GPNMB, MSTN, ZC3H12A, REG3A, PTCH1, PDF, S100A16, VMP1, ZMPSTE24, TRIM3, SEC14L1, PIK3R3, MEST, RAPGEF2, GK2, GDF5, PRLR, TNFRSF14, NEB, MAPK8, ITGAM, RIPK2, KIAA0753, KCNA1, PDLIM2, KLHL22, RPN2, MPDZ, MUL1, RNASEK, PARP1, OCRL, NTF4, YIPF5, SCN2A, UPF3B, WNT2, SLC66A2, JAG1, MTMR14, TRIM49D2, OTUB1, NLRP2B, PLOD3, SEC61A1, MSX2, TPI1, OPA1, MRPL46, NDUFB10, SMC5, RAB21, UGP2, PKMYT1, STAU2, H2AC12, RPS3, OMA1, RHOU, GPM6B, HMSD, GBA1, P3H4, OR52E6, SAP130, MX2, NLRP3, UCP2, RAPSN, TSC1, MEIS2, PABPN1, IL4R, WWTR1, PBX2, MRPS2, IP6K2, PPP2CA, TBX18, PRMT3, RASGRF2, SOX2, PIP4K2C, RBMX2, S100A8, IL5, SORBS2, USP44, HOXD9, FBXW5, ZBTB20, WBP11, PDPK1, UPRT, GCC2, LOXL2, TSSK6, MICALL1, RECQL4, PTK7, WNT7B, KCTD21, IFT25, EIF5, ELOVL2, MOSPD1, ORMDL1

Column: peerj-13-20467-s006.xlsx-c5_go_v2023_2_Hs_symbols-Unnamed_595
Genes (281): TP53, MREG, RAB35, PRNP, LBX2, GCGR, LONP2, USP15, MUSK, SOX3, GJA8, GNRH2, JAK2, TUBG1, SCYL2, TIMP2, GAP43, GDF15, RAB7B, SLC27A4, NMB, HSPB1, OR10A3, TXNL4A, MEF2A, YIPF7, HOXD3, NLRP3, PLAAT4, HK2, ORMDL2, MECP2, HMGXB4, NUCLEOLIN, LAMTOR1, SOHLH2, TPK1, IL13RA1, RGR, MPHOSPH8, PIP5K1A, NEBL, SLC5A12, NOD2, SIX1, RPS6KA1, FCER1G, TRIM9, TBX3, STOML2, SNX9, PTPRJ, TRPV6, MAPK13, KCTD21, NYAP1, MRPS16, NRARP, PRKD1, ZNF683, GAL3ST3, KCNA2, VPS11, TRIP4, UBXN10, LOXL3, PTGDS, LMCD1, H1-1, USP17L2, NCK1, PACRG, SCAF11, PTEN, NR1H2, KLRC4-KLRK1, RPL23, UBB, UQCC3, PRSS3, RNASET2, TTC12, PGR, ELOVL3, PMPCB, PSMC3, RREB1, GTPBP4, USP47, ORC1, GRK5, MRPS21, PBX3, RCC2, WNT2B, GPX1, RIPK3, MEIS3, SLC7A11, PERP, PTGER4, MMP16, GJB3, EIF5B, SAP30, NDFIP2, SMC6, PLCZ1, HOXA5, HOXA11, RAD9B, RBMXL1, MAPKAPK2, RELA, UPK3A, PARP9, MTA1, TMTC3, PTH1R, TIAM1, OTUB2, MITD1, KHDC3L, OPN3, MYLIP, MFSD2A, TPX2, GPR137, H2AC13, TYW3, GAPT, NFAT5, GOLGA8Q, POLB, SORT1, THBS1, STK26, MED8, PLA2G4A, PNPO, TSC2, MINAR2, PASK, HPGD, SAG, PLK3, PTPN1, TMT1B, KCTD6, UCP3, MEIOSIN, FN3K, SLAMF8, PTPN11, NUDT1, PDGFA, IQGAP1, ZMYND8, PPP3R2, ID3, PIK3R6, SOX6, TNFRSF1B, GP6, PIP4P2, POM121L2, WDTC1, OR10J5, PAK3, RGMA, NEUROG2, PRMT5, NPPC, ITGA4, PKP2, IL6, NDUFB2, PPP2R5A, ITGA11, TRIM5, TCL1B, GSK3B, MEGF9, MYBPC3, PTAFR, OGDH, STAT3, TAPBPL, POMC, GDF6, S100A9, RHOH, MRPL47, MYO5C, IGF2BP1, HAUS5, SCNN1D, TAOK2, GPR157, TSPYL2, PRKAB1, USP49, OR52E8, VCAM1, UTP23, GARIN5A, SCN2B, KRTAP9-7, RHOV, SPTA1, SLC41A3, INHA, SERPING1, NR1D1, MSX1, KLRF2, SERPINE1, VAV1, OR52E4, IFT27, WNT8B, RECQL5, PRDM16, TRADD, LRG1, UMPS, TRAF2, STK11, PADI2, ZC3H12A, KIF14, KIAA1614, KRT86, MMGT1, PDLIM3, FBXW7, KCNK15, GNAI3, NF2, MTMR2, SEC61A2, MXD1, RFFL, XCL2, SORCS3, MT4, NODAL, TAL1, TIMM8A, GPSM1, STMN2, RARRES2, KIFC2, MSH3, VEGFD, INSL3, SNAP25, P3H2, ITGB1BP1, PRMT2, RBBP4, LGALS3, GSTO1, IRS2, GRIN1, WDR12, RPS3, PLXNA4, ZC3H12D, FFAR4, MALT1, GCG, IL5, ZNF644, FGF8, INPP5K, S100A2, GK5, GIMAP1, PPP1R1B, HOMER2
